Paper: PMC7759466 (part 3 of 3)
Gene lists read by software from the paper's tables and supplementary files (Rummagene). Names were converted to human gene symbols, whatever the organism studied; row order is not kept.

Column: 41586_2020_2859_MOESM3_ESM.xlsx-Supp_T18-Unnamed_20
Genes (189): CD36, MET, RPS2, NELFE, HAVCR1, IL17RB, CYP27B1, KLRK1, MUS81, TMPRSS12, SFRP4, MYOF, GPX7, CMA1, PFDN2, SLC30A8, IL2RA, CAMK2G, RABEPK, SHISA5, STAT2, BCL2L11, HINT1, SLC4A11, ADH4, NCOR1, TRIM25, INPP5D, TSBP1, PLA2R1, FCGR2A, CDCA3, HBG2, UGT1A10, ATG7, PLB1, MMP8, EIF4E, HLA-DOB, CIDEB, APEX1, GALNT8, PSME3, TSN, APOC2, VPS37A, KDR, LTC4S, SH3TC1, CSN1S1, PROC, GP6, CEP164, TSPAN32, CYP2D6, GOLM1, PLA2G4C, PI4KB, PRG2, F3, SHARPIN, CYP2C8, MYO3A, TG, APOL1, TAP2, TRIM5, PCSK9, SLC25A25, PTPRH, MTOR, POLR1C, BACH1, TYK2, DHX58, IGF2BP2, PGF, RNASEL, ZNF200, PLA1A, MBL2, LGALS3BP, ABHD5, DNM3, PTPN22, MYL5, TLR6, SERPINE1, FDFT1, PER2, PLEK2, MYOM2, MMP25, UGT1A9, NOTCH4, H4C1, KLRC1, DDIT3, C8orf34, LILRA2, PON1, CCDC8, EXOC7, CFL1, KHSRP, TUBB3, CIB1, IDO1, ATG12, BTN3A2, ART5, MSR1, PTK2, CYP2R1, PLAT, CCDC18, ADAMTS4, CRADD, ICAM4, MX1, HMGB4, MKNK1, BMP8B, BTNL2, UAP1, NPC1L1, LY9, FBXL2, HPSE, PIK3C3, PEMT, DNAH8, GZMB, UGGT1, PITRM1, DEPDC5, MAP3K6, C1orf53, KHK, RHOD, MCM2, ITPA, CSNK1A1L, TICAM1, RIT1, ADAMTS13, PLAU, NR1H2, C5, RILPL2, ASPM, BMPER, TRIM22, DNASE2B, MPIG6B, IKBKB, GAA, CTSF, ABITRAM, TYMS, TNFRSF10D, DPP4, GCAT, NAALADL1, TNFSF18, UGT1A7, CYP4A22, CLU, PPIE, NRG1, BAD, ICAM5, APOA2, CD209, DENND6A, OAS1, TEX35, TP53I3, MCL1, HDAC5, LCN2, LBR, HSD17B13, DDX60L, CPB2, SURF1, CD55, MAP2K7, AGER

Column: 41586_2020_2859_MOESM3_ESM.xlsx-Supp_T18-Unnamed_21
Genes (1779): SYNJ2, ZNF33B, KLHDC7A, NME8, KLRC4-KLRK1, NAAA, YWHAH, CYFIP2, TCF4, MTX3, OXCT2, SELENOF, CYP4Z1, LY6G6C, EVPL, ALKBH7, TRPA1, CTSE, SYNE3, GPR68, GFM1, DNALI1, POMT1, GOLGA6C, QSOX1, NAPA, TXNDC8, DOCK1, EDEM1, ABHD14A-ACY1, VWA2, RIBC2, LDLRAD3, DRG2, MRE11, PNLIPRP3, CAPN11, CLEC9A, CHAC2, SPHK2, BORCS5, FPGT-TNNI3K, SLC16A4, WDR47, ARRDC4, KCNMA1, OR5AC2, BOLL, OTOS, MCC, PYY, PAM, NDRG4, DEPP1, CCP110, ZNF93, CHST4, ETHE1, RMDN1, EEF2KMT, PPWD1, LUC7L3, MATK, LDLRAD1, MTNAP1, NRAP, CLHC1, AGPAT2, GPR135, OR51G1, IFI27L1, MOB3C, D2HGDH, POMGNT1, DAP, ADGRG3, ATF1, CLIC3, ACAN, OPRM1, CEP162, NRARP, NFYC, AOC1, GALNS, TMEM44, FAM81B, DRC2, EEF1AKMT3, ABCC11, IL22RA2, NUDT7, PBX4, SCARA3, ZDHHC11, PUS10, WDR90, NBAS, AGBL2, PARP3, OR52R1, FAT3, PABPC4L, GPR17, ARHGAP8, SLCO2A1, SLC38A6, KLRC3, DAOA, GPHRB, ACAD10, VKORC1, SP9, SLC25A47, LCE4A, ASB2, PRR5-ARHGAP8, SEC31A, YLPM1, GGH, TARS3, TBC1D22A, REXO4, MTCL1, DXO, DEAF1, CCDC77, ADGRV1, SLC17A9, RNF123, GOPC, BEST4, SUSD2, F10, NHEJ1, SERPINA9, LCMT1, CCDC158, SEPTIN14, SLC22A10, CTSW, CST4, EFCAB5, AUP1, ENTR1, PDE1A, PPP4R2, CALN1, EPDR1, SERGEF, DTNBP1, CDHR3, ZNF57, DNAH5, HMCN1, ATP8A2, TSPAN19, PMFBP1, ERAP2, OC90, CPEB3, HOOK2, COMMD5, PEX3, SERPINI2, STAB2, ZNF410, NSUN2, ZNF772, EYA4, ANO6, PCCB, IYD, IDI2, ECSIT, THUMPD2, TMEM33, EMC9, FCRL6, PXN, CPO, ADAM8, CDIPT, EFEMP2, DMGDH, NELFB, ASB5, ETV1, CHL1, HAPLN3, PADI3, SMG7, CST9L, DAGLA, CPN1, THAP4, ATG9A, ZMYM1, ZNF804B, PM20D1, DGCR6, COX6B2, VMA12, OPLAH, ZNF69, KIN, ETV3L, OR6N2, RPL18, BAHCC1, FREM1, SLC39A9, SPATC1, AGBL3, TNFAIP8, ZNF594, ECE2, TMEM40, ZNF442, PODXL2, DGLUCY, BPTF, SLC9A4, NLRP14, PMCH, MS4A12, SLC29A2, SLC15A3, TSNARE1, DQX1, TUBE1, REEP5, CFTR, ZNF433, NME6, TMPRSS5, MTHFD2L, SLC10A5, TTC22, NT5C1A, CTNNA2, TRIM15, NUDT13, NDUFB9, BROX, LTB4R2, INTS4, S100A11, NT5C1B, KIFC3, CLSPN, HOMER3, CATSPERD, MMP23B, PHLDB2, OR10C1, NPDC1, ZNF135, IZUMO3, MYH15, IL40, ABCC10, C8orf74, SLC28A1, PKHD1L1, TMEM232, HYPK, NBEA, PIGV, DCST2, GSTA5, HMCES, SLC25A41, ZNF540, CPA2, MRGPRX3, MST1R, NFATC1, NMRK2, TMEM107, NUB1, SLC16A7, EOGT, ZNHIT3, TP53I11, SERINC4, ANK2, ZNF880, ZNF559-ZNF177, VCF1, ENTPD2, FN3KRP, TMPRSS4, KIAA1586, OR5L1, GSDMC, DNAH17, MUC1, PRAME, RIMBP3, METTL9, TMED3, PCDHGB1, SMARCE1, AOAH, NOP14, FAM151A, ZNF419, DSTYK, UCP3, TTLL13, CEACAM8, SLC25A35, GOLGA4, OVCH1, DKK3, USP40, TBX10, ABCA10, GYPA, RAD21L1, WSCD2, KRT16, TAS2R8, AS3MT, GDF5, DYNC2I1, INMT, FXYD3, ANKZF1, ZNF773, PCSK6, ALDH1L1, PATE1, SFRP5, PCDHA6, ARVCF, MOK, RPS6KB2, FKBP2, LRRC46, ZNF282, CTC1, C8orf48, ZFP2, UBA5, FAM228B, IL27RA, CALHM1, UGT2B15, ABI3BP, CD163L1, CDH4, LPCAT3, SLC18B1, TPRX1, ELAC2, SP140, COL28A1, OR5T2, SLC10A6, DNAH9, KRT6C, TMC2, SLC46A2, SCPEP1, TCIM, TRIM64C, CCDC59, GSTM4, RBSN, GMPPA, PALLD, CXXC1, HSD11B1L, SKIC2, ADAM18, OR52J3, SKOR2, MYH11, SYCE1L, NKD2, COL16A1, DYNC1LI2, DLGAP5, MS4A14, CABYR, PTPRD, OR1J4, LMLN, UGT2B10, KIF2B, NGRN, TRAPPC2L, C16orf96, SARDH, PSMG4, SCNN1D, CDT1, ZDHHC19, LINS1, ALOX15, ICOSLG, LARS1, FCRL5, GRIN3B, PDPR, NECTIN3, ZNF510, C7orf33, TNNI3K, NDUFA5, OR6A2, GADL1, PFKFB4, HTRA2, SLC26A3, PGAM2, N4BP2, WDR27, C19orf33, SLC27A2, SEMA4G, TRIM40, DUS3L, PCDHGA3, SETD1B, BRME1, ADTRP, ADAM7, ANO2, CWC27, DPH1, BCO2, KRT74, PLEKHS1, CCDC24, MAP3K3, SURF2, PBK, SEC16A, AARSD1, CPM, OR52E4, HYDIN, EFCAB13, SULT1A2, NRDE2, ZNF25, ANKRD42, NOL8, ENAM, DDX49, TRIM16, CDKL1, ANKMY1, CD38, CCKAR, RPUSD2, CD300C, A3GALT2, ZNF571, LMX1B, DDAH2, FUT4, RNF5, SNCAIP, B4GALNT3, PDLIM1, GNB1L, LAMA4, EHBP1L1, CACNG4, HMMR, ARSJ, FAHD1, MUC16, PCDHGA8, GZMK, FBXL6, GOLGA6A, SURF4, HTR3D, DCT, CLEC2A, ANKLE1, DRC12, ASPSCR1, TPRKB, ARHGEF5, PCDHA8, HAGH, TRMT61B, ADAMTS2, DDO, GJB5, LASP1, FBXO48, RNF32, YIF1B, CEACAM4, HERC6, SELENOH, EXD3, FUT5, FAM161B, KRTAP19-8, ZNF487, TULP2, HRG, TCEA3, RBPJL, TRAFD1, TRIP6, MUTYH, SCEL, EPS15, CDK5RAP2, CD96, PCDHGA6, PRB4, CILP, GGA3, TOGARAM2, UPK3A, AHI1, CNKSR1, PKD2L1, PREX2, NAXD, UCN2, APLF, TMEM39B, ST3GAL5, PLA2G3, OR2T1, GBP3, WDR77, CORT, UQCC1, PTGR1, COL7A1, GTPBP8, PCDHGA2, LY6D, DYTN, LRIT2, BAG1, GUCY1B1, CORO7-PAM16, AGPAT4, LY75, USH1G, APOL3, SLC60A2, CROCC, SPMAP2L, THAP7, DNAAF1, MIIP, MTRES1, GTF2A1, ADCY3, COL6A6, MRPL43, RAB37, PCDHGA7, MR1, TMEM218, MAPK13, KRABD2, ALDH3A2, VTA1, PCDHGB5, PRRG2, NAP1L4, SLC47A1, NUDT17, SPATA20, MRPL10, ZNF701, PIWIL3, KIAA0319L, CLCN1, MFSD1, BLTP2, LIPC, SRP19, OR3A2, OCM2, PIWIL4, ANAPC16, PDE4DIP, FLYWCH1, SPG11, C1orf105, USP28, ZNF569, DNMT3L, TMT1B, P4HA2, TP53TG5, LIME1, SIGLEC1, DMKN, NIT1, WDR62, PSG9, DONSON, PLSCR3, PEX11G, FAAP100, NEK1, SLC35F6, DNAH1, SLC35A3, CNPPD1, STEAP4, FANCI, FAM184B, TBC1D10C, PKD1, WHR1, TINF2, C11orf71, ACAD11, HTR5A, PCDHGA10, ZNF738, CEP95, SAYSD1, HOOK1, ZNF76, ZRANB3, MTBP, ABCC8, TROAP, SDSL, PCDHB16, PRSS53, ZFHX4, PPAT, LRRC8E, OARD1, LST1, XAF1, RSL1D1, MBD1, PDE6B, F7, TOMM6, ZNF525, SLC22A4, ARL6IP5, ZNF589, KCNH8, TSTD2, TSLIG3C, NPC2, CNOT7, GLYATL3, SLC17A1, ENDOU, AMPD1, TTC16, METTL1, GALNT9, PPP1R15A, DECR1, PKN3, VWA3B, ZNF677, GSTM2, ANKDD1B, TIGD6, CLNS1A, UPP2, CRNKL1, CDK5RAP3, P2RX5, GGTLC1, SEC23B, CIAPIN1, SPA17, GPRC5D, TMPRSS11E, EFL1, VEGFB, PNPLA7, RHBG, IRX2, CPSF6, SORCS2, GPRC6A, AMY2B, TULP3, OR10G7, SP100, GEMIN6, MAPT, PRH1, SMTNL1, ASCC1, MTSS1, ZNF440, GPR15, DYNLT2B, P4HA3, LY75-CD302, AARS1, NEMF, ZBTB48, DUSP28, MROH6, FAM25A, LAMA2, GRIN2A, METTL2A, ERN2, CNGB3, KCNMB3, HTRA4, NEK5, PTGES3L-AARSD1, ZNF404, CARD14, GRK4, ARHGEF38, SLC44A3, PNMA2, TRPM5, ZNF875, FANCA, DNAH6, CYP2A7, CNTRL, BDKRB1, PPHLN1, C11orf16, LRRC74A, PAG1, ABCD4, HEATR5B, SLC75A1, USH1C, CORO7, CCDC38, SEPTIN8, TTLL6, FMO1, SETDB2, HAUS6, C20orf173, SAE1, CCNH, TIAM2, WFS1, LRRIQ1, ROS1, ZNF790, ATPSCKMT, UTS2B, ZNF727, C19orf67, CTSZ, SUGT1, CNTN6, PPFIBP1, ARMH1, ZNF277, PCDHA9, SNRNP200, GRAMD1C, CEP128, COBLL1, CHD1L, BAZ2B, SPATA7, FCRL2, MRPS7, ZNF570, CCDC60, IZUMO2, ZNF232, SIGLEC11, POTEM, GLDN, OR52B2, SEMG2, EXOC4, CYFIP1, HID1, CEP57L1, CCNP, LRRIQ3, MEA1, COQ8B, TMEM175, C9orf43, ZNF80, CD164, RAN, CC2D1A, MNDA, C17orf67, B3GALT5, FHAD1, POLR3C, PPP1R27, OXA1L, DNAJC8, TMED5, PKD2, OVCA2, NFYA, VWA3A, NEBL, TPSG1, ERG, ZNF491, WDR59, GIMAP6, ADAMTSL3, ATL2, GBP7, TRAP1, CENPX, ZIM3, TAS2R60, SLA, NDUFA11, MAP9, KANK1, ADGRF4, SNED1, SIGLEC5, EBLN1, WRAP73, RECQL5, KIAA1755, ASB3, GPR152, C4orf33, SLC4A5, TAS2R20, CSMD3, SEC24D, FLOT2, DNAH7, PHF19, TMC3, CMBL, GSAP, LIMS2, SNX29, VPS35L, TMC8, SLC22A25, C8orf44-SGK3, CCDC89, KIF17, NOL9, MGME1, EIF4G3, TMX2, AURKAIP1, KRI1, PYROXD2, TMEM176B, C6orf132, AUNIP, TSHZ2, CRYBB3, SLC6A18, GLG1, OR6Y1, ATP11B, C1orf198, DPM2, ZNF8, CENPP, ZNF439, RCAN1, CETP, SELENOO, STARD6, AP1M1, PEG3, EMP1, GPR35, EXT2, ZCCHC10, CARD6, UBQLNL, PLEKHA4, HEATR4, INTS11, PCDHGB3, CYREN, CENPS-CORT, PLCXD2, ERO1B, TMEM87A, SLCO2B1, ALG8, SNX31, IMPACT, ETFBKMT, FSCN1, HSD17B14, SERINC5, SLCO1B1, SLMAP, ZNF133, SRD5A1, S1PR5, EIPR1, OR1L8, CROT, CPB1, RPEL1, ZNF335, CAMK2B, ERI2, VPS50, CAPN10, FYB2, TOMM40L, NOTO, KLK8, KRTAP10-5, RRP1B, CHCHD10, TMEM26, TRIM67, TUT1, JHY, PCDH17, SIRPD, TSPEAR, EBLN2, RASSF4, ALPK1, PCDHB8, CD300LF, PRICKLE4, NOM1, JUP, WRN, RHOC, BCAS3, SLC37A4, TUBA3C, FREM3, FAT1, OTOF, KRABD5, NUDT16, BAHD1, PPP2R5D, TYRP1, PCSK5, PPIL4, PTPRJ, ZNF208, SLC25A52, FETUB, ADAM32, PTPRB, GDPD4, ZNF768, TTC9B, SMTNL2, RFX8, OR3A1, CATSPER3, GBGT1, FGD4, NREP, BPHL, ROBO4, ACAA1, ZNF470, GCDH, SLC25A40, REP15, PKP2, SERPINA10, KLRG2, COPS8, TBC1D7, ADAMTS8, CCDC33, TM4SF19, ZNF233, DLL1, HRNR, NUP210, HSH2D, ZNF488, CLEC18C, MAP1S, MMP27, AREL1, NACA, ZNF77, NCEH1, ASAH2, SF3B6, B9D1, RBM48, MMP19, PCDHA1, THADA, RLN1, RBM33, DEDD, TOP6BL, WFDC13, DCD, PRG3, TAF15, SLC39A2, DSE, HJURP, CABP4, ADARB1, TGM5, NXPE1, YAP1, TNFRSF6B, ASH1L, TAS1R1, SEC61B, E2F8, TGM4, OR11H12, GABPB2, MIS18BP1, DRC4, DNHD1, EMG1, PTPN23, LTK, STAU2, ZIM2, SLC6A9, RGS6, PPP1R12B, SYNM, ACOT8, FSCB, TCP11, METTL25, PAX5, C12orf56, TMC6, LPCAT2, ANKK1, SGCA, ECT2L, PCDH10, KATNAL2, CLEC10A, TSC22D1, SYNGR2, VIP, CD300LD, SERHL2, SNU13, DBF4B, ABCA13, TEX15, GNG13, PCDHGA9, ZNF266, WNK2, DERL2, ZNF765, PTPRM, CATSPER4, TMPRSS7, HHLA1, POFUT3, CLEC11A, FCSK, JPH3, OBP2A, AMDHD2, PLK5, WDR70, CES5A, KLK13, PASK, ABHD14B, DHDH, OR6X1, PFDN4, STRC, SPOUT1, NDUFAF4, CLPTM1, MEIS3, SEMG1, KLK9, CACNG5, DRC9, PYGL, LRWD1, C12orf42, UNKL, ARRB2, TUBD1, HMGXB3, ZMYM2, WDR49, LRRC40, TEX14, ATP6V0A1, P2RX7, IDO2, POU5F1B, CCDC17, PSMC6, AP3M2, CFAP73, UBE2U, TGM7, ASB18, ZNF333, POP5, NBPF10, EFCAB6, PREX1, OR10J1, C22orf39, METTL2B, DSC3, CEP20, WFDC10B, CABP5, H1-1, MGAT2, ALLC, OR5M11, RTEL1, CD300LG, ULBP3, PADI4, NDUFS2, KRTAP5-6, SHROOM1, TMEM41A, METAP1D, HKDC1, CCDC32, TAAR2, PLAAT5, OR56A3, KIF19, PCDHA4, VPS13B, INSC, WDR97, ZSCAN25, DNAH14, FCN3, WDR55, NEIL3, C4BPB, KCNAB3, ARRDC1, TTN, NADK, STAB1, ADGRD2, NUDCD2, ZNF780B, ITGAD, NIPSNAP3A, APOL5, TRPV4, MKNK2, IZUMO4, GLIPR2, ITK, DEFB1, TAS2R7, NID1, ATG4B, TTLL10, KLK11, SLC2A6, ZNF257, ZNF747, MICAL3, STKLD1, ZNF311, CRYBG2, ATP5IF1, TOR1AIP1, CCDC54, CPNE7, PFKL, OR10V1, CALU, PAQR9, EFCAB11, LPA, KCNIP1, TMEM161A, SLC39A4, SLC12A8, BPIFB6, TFB1M, RALGDS, PRSS23, RALB, RPRD1A, DEUP1, OR2B11, ACOT11, WFDC1, KCNJ12, COMTD1, CISD2, URAD, KRTAP13-1, MAP1LC3B2, CUBN, DCDC1, ZNF30, AGAP5, ANKRD49, HOMER2, PNLIPRP1, TMEM71, GRID2IP, SETBP1, OSGEP, CIT, USP39, PRLR, FAM221A, CTU2, SLC52A2, PP2D1, ALPK2, MAPK15, SMIM43, MYBBP1A, KXD1, SLC22A14, RC3H2, CFAP45, ATP6V1G3, COL11A1, ERCC1, MPP7, TEX9, LRGUK, MCM8, ADGRA1, HAGHL, PGLS, DISP3, PLCD4, C11orf21, TREH, PTCH2, ZSCAN5A, ATP10A, CCDC28A, UBE2D3, TRPM2, PANX3, ITPR3, ALG3, TMPRSS6, AP5B1, MMACHC, OR7G3, BLNK, ECHDC2, RPL36, TMTC3, ZC3H8, OR11H4, SLC18A1, USP29, UBXN2A, VSIG8, PLEKHG7, AKAP13, MGAT4D, MS4A6A, ACSM2B, MMEL1, NRDC, SH3BP5, BEST1, GRTP1, BMAL2, DCBLD1, LRRC61, KIAA0753, CES3, ADD2, VNN1, VWCE, IFI44L, MED16, DNAH3, ZNF653, MAML1, NLRP12, FAM149B1, ZGPAT, PTGDR, SPATA24, RESP18, TRPM1, FSD2, PRAMEF19, C11orf91, ISY1-RAB43, CSMD2, DYM, MACF1, HIRA, VWDE, PTGES2, TPK1, IQCH, TMTC4, FAM3B, MCRIP1, FBN3, ZFYVE16, TAS2R46, RGMA, ALG14, VPS33A, TLR10, MC1R, TOMM7, STOX1, SLC6A19, C18orf54, ECPAS, LSM14B, CEMP1, AVEN, FOXR1, COMMD7, FDXR, PCDHGA5, SPATA6L, SPNS2, AVIL, FLG, MAP3K9, EIF1, SPINK5, CEP290, RUVBL2, LIPG, CPAMD8, R3HDML, CLEC18B, USP5, RGSL1, CYP4B1, PCDHA2, MOCOS, ANKMY2, DOP1A, SLC14A2, SETD4, C3orf49, ZNF575, TRAPPC14, COPS7B, SLC22A24, FBXW10B, PCDHGB6, MIB2, GLYCTK, FASTKD1, ADAM33, PYDC2, ZNF667, TMPRSS11A, CTDNEP1, OTOP2, AKR1C3, VSIG10, FASTKD3, SCN1A, DPY19L3, ZNF860, CBR1, PCDHGB4, LRRC45, HCLS1, LYST, PAFAH2, EPHX3, AGPAT1, TAS2R42, SP140L, DEF6, EPHA6, PCDHA3, USP6, PEX13, OR8U8, ALKBH4, GAB4, EFCAB3, MOB2, GPATCH2L, CCDC97, KLHDC9, AP1G1, SLC36A4, ARHGAP42, PHACTR4, IFT122, PTGR2, CALM2, CHMP1A, PDE11A, CHN2, ATP12A, RUSF1, CFAP96, ASIC4, PTPRQ, CLEC4A, CST5, TIMELESS, KANSL2, ALOX5, RNF151, OR4A16, CRYGN, PRDM4, UBE2Q2, PPP4R1, LONRF1, GNLY, NWD1, ANKRD16, ACSBG2, ANKRD18A, PROM2, ABHD12, CCDC78, TIMM50, RETREG2, INTS1, DEPDC7, SARS2, NAPSA, SLC36A3, RGS20, NAXE, TJP3, SLC5A9, SLC44A2, GPR25, SYTL2, TTC28, LVRN, SIAE, GALNT14, OR10Z1, AAMDC, PTPN7, AANAT, MIA3, RSPH10B, MIS12, ABHD14A, NUP98, SLC43A2, YIPF7, SMUG1, OR52W1, MYO19, PCDHGB2, BCAR1, TMEM38B, PRR12, SPEG, SLCO4C1, STXBP4, C2orf78, CAST, CFHR5, CDHR1, DUSP11, PAPLN, SEC31B, ACSM4, HEATR5A, OR2T12, AACS, MTRR, RBM7, COPS9, ATP2C2, CD1A, PRSS50, KIF16B, PAEP, RPL36AL, CHMP5, ALOX15B, CPTP, TMEM205, SPMIP4, KAZALD1, PCBP4, ISY1, C1orf87, ANGPTL5, ZCCHC24, PXK, GPR83, PAICS, MON1B, KBTBD11, IQCF1, RANGRF, DGUOK, SEBOX, RBBP8NL, HSF2BP, ZNF728, ITPRID1, DYDC2, SPARCL1, LRIG3, FRMPD2, PKD1L2, TMPRSS11F, SVOPL, ASL, HOXD9, CTDSP2, DMBT1, COQ6, MOB3A, SHISA3, OR2D2, PTGER3, RPUSD3, OR1M1, DMAC2L, PDE1C, DLEC1, PCDHGA1, C17orf75, AKAP12, YIPF3, QTGAL, OBSCN, SLC5A4, EPSTI1, MRPL4, SLC16A11, PADI2, RBMS2, DBH, RAET1E, TPTE2, SYS1, CST2, ARHGEF4, RGS3, PITX2, ULK4, VN1R4, ALG2, USP45, UGT2A3, PRUNE1, GTF2H3, MACC1, FAAP20, EFHB, LILRB1, COL6A5, ZNF235, SPAG8, MYBPH, TECPR1, ING2, NBPF8, NEK11, PCDHGA4, CHDH, FBXO43, ZNF559, FCRL3, CLEC12B, NT5C1B-RDH14, DPRX, CYTH1, SEC14L4, UQCRFS1, UMODL1, LAMB4, ERCC6, PFKM, SH3D19, POLDIP2, ABCB5, JMJD8, MED11, PROSER3, NBPF14, ADCY7, TWNK, NBPF20, CRACR2A, ZNF665, COL21A1, UBASH3A, TMEM212, ARPC4-TTLL3, MYBPC2, BICD1, FCRLB, SWAP70, UBR2, HMGA2, ENTPD5, SLFNL1, SH3BP1, ABCA8, BHMT2, UBALD1, ROBO3, UTRN, FNDC7, ENTPD3, LMO7, LSP1, TBC1D3, BOLA2, SPAG16, DHX37, CD33, GSDMB, FBXW12, LZTR1, AXDND1, ELL3, SLC22A1, CCT8L2, TBCK, B3GNT8, CFAP276, ZNF250, VWA5B1, PLA2G15, KLK12, GLE1, ACADM, ZBBX, SARM1, DAAM2, KLC3, TEKT3, CSHL1, C10orf90, TRPV5, MAB21L4, ZNF415, DARS2, CDH2, FIBCD1, SEL1L2, WDR31, ZNF516, PDE7B, OTOG, KRTAP9-1, SCUBE2, HTN3, ACADSB, ANGPTL7, OR9G9, GAL3ST4, CSNK1D, STARD9, UGT1A8, TBL3, MARCHF10, CPZ, LENG9, SPMAP2, MYDGF, XKR4, SH2D1B, ZNF528, CENPM, ABCC12, MEF2B, HTR4, FTCD, UNC5CL, UFSP2, PCDHGB7, SERF2, KBTBD12, RASSF6, SGIP1, HERC2, RAP1B, CAPN8, SDHAF4, TUBB6, SEMA3G, BNIPL, RMDN2, HSPB6, RNF213, POLN, HLTF, KRT38, PPP1CA, GJB4, GYPB, ATP8B3, RNASET2, SLC25A45, TEP1, PRICKLE1, CBY2, HTR3A, NDE1, ELP5, ZFR2, NPSR1, ACSM3, FAM47E, NOX5, LRRC9, PRAMEF2, SERPINB11, ITGA10, CSPG4, TTLL1, POLQ, BICDL2, CLEC6A, SLC9B1, DRC8, PDHA2, SLC44A4, KIF20B, TNFSF14, PCDHA7, THAP8, PCDHA5, CCDC69, MANBA, PRDM9, ADAMDEC1, ANO3, INKA1, BRICD5, FAIM, TAMM41, BORCS8-MEF2B
